Paper: PMC10973478
Source: Rummagene, which extracts columns of genes from supplementary tables. Genes are given as human symbols even where the study used another organism, and not in the table's order.

Column: 41597_2024_Article_3152.nxml-Table_3-Gene_in_signature
Genes (8): CD1A C3 ARPP21 SH3TC1 GPX3 TCF7 PHGR1 MT1G
